Paper: PMC4974919
Source: Rummagene, which extracts columns of genes from supplementary tables. Genes are given as human symbols even where the study used another organism, and not in the table's order.

Column: peerj-04-2299-s002.xls-all_energies-Unnamed_36
Caption: Energies of all molecules at different levels of theory, ZPVE, DFT-D3 corrections, etc  Click here for additional data file
Genes (5): C5 PLEKHM1 C6 C4A C3
